Paper: PMC9519740
Gene lists read by software from the paper's tables and supplementary files (Rummagene). Names were converted to human gene symbols, whatever the organism studied; row order is not kept.

Column: 41467_2022_33465_MOESM4_ESM.xlsx-Fig_S3a-Unnamed_1
Genes (6): CTSB LIPA CTSD LAMP1 TPP1 ATG7
